Paper: PMC3478496
Source: Rummagene, which extracts columns of genes from supplementary tables. Genes are given as human symbols even where the study used another organism, and not in the table's order.

Column: v1.xml-Table_1-Gene
Genes (8): ADA, CYBB, DCLRE1C, IL7R, PNP, RAG1, STAT1, TLR3
